Paper: PMC13539587
Source: Rummagene, which extracts columns of genes from supplementary tables. Genes are given as human symbols even where the study used another organism, and not in the table's order.

Column: v1.xml-Table_1-Gene
Genes (17): CCR1 GLI3 HES1 HOXB5 ID1 IRS2 KMT2A MBTPS2 MYEF2 NFAT5 PRDM8 PRTG SETD1B SFRP1 SIK3 TFAP2A THRB
